Gene lists read by software from the paper's tables and supplementary files (Rummagene). Names were converted to human gene symbols, whatever the organism studied; row order is not kept.

Genes (10): C2, MT-ATP8, MT-ND5, MT-ND4L, MT-ND4, MT-ND1, MT-ND6, MT-ATP6, MT-ND2, MT-ND3
Column: CTM2-11-e529.nxml--Gene_name
Caption: Human mitochondria contain **1**  13 mRNAs encoded by mtDNAATP6ATP8ND1ND2ND3ND4ND4LND5ND6CO1CO2CO3CytB

Paper: PMC8351522
